Gene lists read by software from the paper's tables and supplementary files (Rummagene). Names were converted to human gene symbols, whatever the organism studied; row order is not kept.

Genes (5): ANKHD1 ANKRD11 BAZ2B LGALS2 PPIE
Column: 12940_2016_202_MOESM1_ESM.docx-1-Transcript_Genea

Genes (5): CLEC12A H2BC5 MRPS10 NRG1 OAS1
Column: 12940_2016_202_MOESM1_ESM.docx-2-Transcript_Genea

Genes (5): CLEC12A LHX5 MRPS10 NRG1 ZNF322
Column: 12940_2016_202_MOESM1_ESM.docx-2-Nearest_TSS_Genec

Paper: PMC5131503
